Paper: PMC8009990
Source: Rummagene, which extracts columns of genes from supplementary tables. Genes are given as human symbols even where the study used another organism, and not in the table's order.

Column: fgene-12-637887.nxml--Description
Caption: CD2, CD19, CD79A, BCL6, NOS2, ROS, ARG1, MRC1, HLA-G, CD80, and CD86 in BCa (**Table 1**)  Correlation analysis between TRiC and genes markers of immune cells in GEPIAGene markersTCP1CCT2CCT3CCT4CCT5CCT6ACCT6BCCT7CCT8
Genes (9): CCT8 CCT4 CCT5 CCT6B CCT3 CCT6A CCT7 TCP1 CCT2
